Gene lists read by software from the paper's tables and supplementary files (Rummagene). Names were converted to human gene symbols, whatever the organism studied; row order is not kept.

Genes (11): ZNF454, GLYATL1, SALL3, SLC23A2, IGLL1, ZNF286A, P2RY1, GSG1, FRMD4B, SERPINA6, DLL3
Column: kjim-2026-055-Supplementary-Table-3.pdf-0-Gene; kjim-2026-055-Supplementary-Table-4.pdf-0-GSG1

Genes (112): IL17REL, FERMT1, FEN1, IFNGR2, HGFAC, GPR65, PLA2G4A, SP140, DAP, SLAIN2, RMI2, PNKD, GPR183, BANK1, NFKBIZ, CRTC3, CIT, TM9SF4, CCND3, HLA-DQA1, RORC, NR5A2, FUT2, FNDC3A, ELF1, HDAC7, SLAMF8, ANKRD55, IRF6, BACH2, MST1, CUL1, EDEM2, TUBD1, CDKAL1, RSPO3, RFX6, IMPG2, DUSP16, ZMIZ1, TLR4, F5, CD28, PHACTR2, PRKCB, DOCK7, LPP, ZNF831, SLC39A11, CDH13, GAL3ST2, BTBD8, STAT4, SMAD3, OSMR, ERGIC1, MAML2, SKAP2, PARK7, DNMT3B, PLAU, PLCG2, NDFIP1, HORMAD2, FOXP1, INTS11, PLA2R1, ADCY3, SBSPON, PLCL1, CD6, GRID2IP, TSPAN14, ACO2, CD226, IL7R, SBNO2, THADA, MLN, LACC1, CAMK2A, PUS10, DPH5, ETS1, SLC22A23, MAP3K8, GLYAT, CDYL2, CYTH1, C17orf67, BTNL2, CHP1, UBE2L3, ZBTB38, ZNF300, ATXN2, PTK2B, NFATC1, AMZ1, CDC37, TOM1, CARD9, STAT3, SLC68A1, TAB2, LTBR, RGS14, GCKR, INAVA, FCGR2A, ZFP90, TET2
Column: kjim-2026-055-Supplementary-Data-1.xlsx-224_Highly_risk_associations-Gene_Name

Genes (211): PARK7, ADAD1, TSPAN14, SDK1, IL33R, ADAMTS6, SIRAL2, CAVIN1, HLA-DRA, PLCXD2, IL18RAP, BRD2, SATB2, SKAP2, IFIH1, PKIG, SBNO2, BSN, C1orf141, DENND1B, DAP, RARB, RGS14, PTPRD, THADA, FUT2, PTPN2, RASGRP1, GNA12, CSMD1, ERN1, SUFU, SNX20, CREM, IPMK, LRRK2, ZFP90, KSR1, TNFRSF6B, ASAP2, SYNDIG1L, ANTXR2, CPXM2, TRPM3, EPHB4, OTUD3, ETS1, INAVA, ALDH5A1, IL2RA, STAT3, NOS2, FAM177A1, CAPZB, CIMIP7, RUNX3, GSDMB, SEMA6D, NXPE1, IL26, PUS10, SLAIN2, SH2B1, GPR18, JAZF1, IRF5, SP140, RTEL1, TNFRSF1A, GALC, ERAP1, ADCY7, BACH2, PTPRC, NOD2, ITLN1, UBAC2, IGF2, SETD1A, LPXN, PLCL1, IRGM, ADAM30, RIT1, CACNA2D1, MAGI3, VSX2, RIC8B, NOTCH1, OPCML, UBE2L3, CDC37, ANKRD55, SUOX, CRTC3, MSTO1, SH2B3, ITGAL, DAD1, BTNL2, ZGPAT, RELA, FCGR2A, ZPBP2, CARD9, RTF1, CDH3, IL6R, RPS6KB1, ATXN2L, CMC1, PER3, KAT2A, TNXB, NLRP1, UQCR10, PCSK5, NFKB1, IFNGR2, TNFSF15, ADCY3, IL18R1, PRKCQ, LY75, TNFAIP3, ACTA2, BLTP1, SERPINB6, FOSL2, CDC42SE2, CD244, HUNK, SPMIP7, SPDEF, IL12RB2, MYRF, CD40, SNAPC4, ZMIZ1, ZDHHC23, MAGI1, TRIM15, INKA2, ATG16L1, CCDC146, NDFIP1, LURAP1L, TMEM258, FADS2, CCHCR1, DNMT3A, CRB1, CFB, NEDD4L, SMAD3, SLC22A23, CCNY, VSTM2B, TNFRSF14, CD226, IL1R1, CBLC, IL23R, PTGIR, CPEB4, PDLIM4, PTPN22, CDKAL1, BANK1, SULF1, FNBP1, NPEPPS, RAP1A, HLA-DQA1, TNIP1, TET2, CLCA2, APEH, UBASH3A, GCKR, TYK2, HORMAD2, LAMB1, GABRB3, NKD1, DUSP16, ZNF365, GPR35, FIBP, LUZP2, JAK2, HDAC9, RORC, PLAU, CELSR3, DUSP29, RMI2, HIPK1, RFX6, KEAP1, DAG1, NELL1, IL27, IL10, FCHSD2, SLC9A8, STAT4, RSPO3, ADGRL2, PSMD14, LITAF
Column: kjim-2026-055-Supplementary-Data-1.xlsx-783_GWAS_catalog_associations-Gene_Name

Genes (9): KIFC3, NAT10, CYP2U1, FRMD4B, CAMK2B, TRAK2, SSTR4, OXER1, DLL3
Column: kjim-2026-055-Supplementary-Data-2.xlsx-IBD_Enrichment-geneID

Paper: PMC13585687
